Gene lists read by software from the paper's tables and supplementary files (Rummagene). Names were converted to human gene symbols, whatever the organism studied; row order is not kept.

Genes (26): ASH1L CARM1 DOT1L EHMT1 EHMT2 EZH2 HEMK2 KMT2A KMT2B KMT2D NSD1 PRDM9 PRMT5 SETD1A SETD1B SETD2 SETD3 SETD4 SETD5 SETD6 SETDB1 SMYD2 SMYD3 SMYD5 SUV39H1 SUV39H2
Column: SYB2-20-e70089-s003.xlsx-S4_Table_1-Table_1_List_of_the_76_histone_modification_regulators

Genes (20): JMJD1C KDM1A KDM2A KDM3A KDM3B KDM4A KDM4B KDM4C KDM4D KDM5A KDM5B KDM5C KDM5D KDM6A KDM6B KDM7A KDM8 PHF2 PHF8 UTY
Column: SYB2-20-e70089-s003.xlsx-S4_Table_1-Unnamed_1

Genes (14): CLOCK CREBBP ELP3 EP300 GTF3C4 HAT1 KAT2A KAT2B KAT5 KAT6A KAT6B KAT7 KAT8 NCOA1
Column: SYB2-20-e70089-s003.xlsx-S4_Table_1-Unnamed_2

Genes (16): HDAC1 HDAC11 HDAC2 HDAC3 HDAC4 HDAC5 HDAC6 HDAC7 HDAC9 SIRT1 SIRT2 SIRT3 SIRT4 SIRT5 SIRT6 SIRT7
Column: SYB2-20-e70089-s003.xlsx-S4_Table_1-Unnamed_3

Genes (76): ASH1L CARM1 CLOCK CREBBP DOT1L EHMT1 EHMT2 ELP3 EP300 EZH2 GTF3C4 HAT1 HDAC1 HDAC11 HDAC2 HDAC3 HDAC4 HDAC5 HDAC6 HDAC7 HDAC9 HEMK2 JMJD1C KAT2A KAT2B KAT5 KAT6A KAT6B KAT7 KAT8 KDM1A KDM2A KDM3A KDM3B KDM4A KDM4B KDM4C KDM4D KDM5A KDM5B KDM5C KDM5D KDM6A KDM6B KDM7A KDM8 KMT2A KMT2B KMT2D NCOA1 NSD1 PHF2 PHF8 PRDM9 PRMT5 SETD1A SETD1B SETD2 SETD3 SETD4 SETD5 SETD6 SETDB1 SIRT1 SIRT2 SIRT3 SIRT4 SIRT5 SIRT6 SIRT7 SMYD2 SMYD3 SMYD5 SUV39H1 SUV39H2 UTY
Column: SYB2-20-e70089-s003.xlsx-S4_Table_2-Table_2_The_survival_impacts_for_histone_modification_regulators

Genes (126): ADRM1 AGR2 ARFRP1 ARMC6 ATF6B ATP1B1 AURKA AURKB BPY2 C1GALT1C1 CA2 CAD CD24 CDC6 CDCA3 CDCA8 CELF3 CENPF CEP250 CFL1 CHD7 CHP1 COASY COX4I1 CYP2C18 CYP2C9 DDX56 DLGAP5 DNMT3B E2F4 EHMT2 ESPL1 EZH2 FLAD1 GALNT7 GINS1 GK3 GLP1R GLRX3 GMEB2 GMNN GNAT2 HAT1 HEATR1 HGH1 HJURP IFNA2 IGFALS INTS1 KAT2A KDM4A KIF14 KIF18B KIF23 KIF2A KIF2C KIF4A LSM14B MAD2L1 MCM10 MRGBP NEK2 NELFCD NOC2L NR6A1 NRBF2 NSUN5 NUDT1 NUP37 OR2F1 OR2J2 P4HB PADI1 PDCD10 PFAS PIK3C2G POLR2D POLRMT PRKCSH PSMD14 PSRC1 PUS1 PUS7 PVR RAB1A RABEP2 RAD51AP1 RAE1 RANGAP1 RARG RBM10 RECQL4 RORC RP2 RPAP3 RUVBL1 RUVBL2 SAR1B SCARB1 SLC25A5 SLC5A6 SMG5 SMYD5 SNRPA SNRPB SPAG5 SPC25 SS18L1 STIL TAF4 TMBIM6 TMEM185B TOMM34 TOMM40 TOP2A TPX2 TRIM28 TYMS UBE2C UCKL1 UTP18 VPS72 YTHDF1 ZC3H3 ZNF574 ZNF692
Column: SYB2-20-e70089-s003.xlsx-S4_Table_5-Table_5_Gene_signature_identified_by_Boruta_algorithm

Genes (100): ACACB ACVR1 ADARB1 ADGRB3 ADH1B ANK2 AOC3 ATP8B4 BHMT2 BRD3 C5AR1 CAMK1 CAPZA2 CBX7 CD59 CELF2 CFH CIRBP CLIC2 CLIP3 COL21A1 CRYAB CTSO DAAM2 DIXDC1 DNAJB14 DPYD DSE EZH1 FAS FBXL5 FBXL7 FERMT2 FEZ1 FGFR1 FGL2 FHL1 GPRASP1 HDAC4 HDAC5 HELZ IL15 IL6ST ITGA4 ITM2B ITPKB ITPR1 JAM2 JAM3 KANK2 KANSL3 KAT2B KLF9 KMT2A LIMS2 LXN MAP1B MEIS1 MEOX2 MMRN1 MPDZ NAP1L2 NAP1L3 NDN NPIPA1 NR2F1 OSTM1 PDE7B PDZRN4 PEG3 PJA2 PLPP1 PLXNC1 POGZ PPP2CB PPP3CB PRKACB PURA RAP1A RCBTB2 RNF11 SERINC1 SETBP1 SH3BGRL SNX2 STAT5B SVEP1 TANK TCFL5 TMT1A TNS1 TRIM22 TXNDC15 VCAM1 VIP ZBTB20 ZCCHC24 ZEB1 ZFPM2 ZFTA
Column: SYB2-20-e70089-s003.xlsx-S4_Table_5-Unnamed_2

Genes (9): ACVR1 BRD3 CRYAB FERMT2 IFNA2 RAE1 UCKL1 YTHDF1 ZFTA
Column: SYB2-20-e70089-s003.xlsx-S4_Table_6-Unnamed_1

Genes (10): ACVR1 BRD3 CRYAB FERMT2 IFNA2 RAE1 UCKL1 VPS72 YTHDF1 ZFTA
Column: SYB2-20-e70089-s001.docx-0-Gene

Paper: PMC13734686
